Paper: PMC13624311
Gene lists read by software from the paper's tables and supplementary files (Rummagene). Names were converted to human gene symbols, whatever the organism studied; row order is not kept.

Column: ADVS-9999-e78079-s002.docx-3-Antibody
Genes (12): CD68 CH25H FTH1 GPX4 MMP2 MMP9 MYC NCOA4 PECAM1 SLC7A11 STAT1 TRIM3
